Paper: PMC12808802
Gene lists read by software from the paper's tables and supplementary files (Rummagene). Names were converted to human gene symbols, whatever the organism studied; row order is not kept.

Column: 41419_2025_8225_MOESM5_ESM.xls-GSE15641pRCC_vs_Oncocytoma_filt-Gene
Genes (847): A1CF, A2M, ABCA3, ABCA5, ABCC3, ABHD3, ABLIM3, ABTB2, ACAD8, ACKR1, ACKR3, ACO2, ACOT8, ACSL1, ACSL3, ACSS3, ACTA2, ACVR1B, ADAM18, ADAMDEC1, ADAP2, ADCY6, ADIPOR2, ADK, AGBL2, AGER, AGT, AHI1, AIF1, AKAP8, AKIRIN1, AKR1A1, AKR1C3, AKR7A2, ALAS1, AMPD2, ANAPC10, ANAPC13, ANGPTL4, ANKRD17, ANKZF1, ANO10, ANP32B, AP1AR, AP2B1, AP3M2, AP5M1, APC, APH1A, APLP2, APOA2, APOC1, APOL3, APOO, APOOL, AQP4, AREL1, ARFGEF1, ARFGEF2, ARHGAP10, ARHGAP22, ARHGAP45, ARHGDIB, ARHGEF9, ARID5A, ARIH1, ARPC1B, ASF1B, ASPM, ATG3, ATP1A1, ATP5F1B, ATP6AP1, ATP6V1A, ATP6V1C1, ATP6V1D, ATP6V1G1, ATP6V1H, B9D2, BAG4, BANP, BCKDHB, BCL2L13, BCR, BDH1, BECN1, BEX4, BGN, BIK, BLCAP, BLTP1, BMP2K, BPNT2, BRCC3, BRD7, BRD8, BSG, BTN2A2, C11orf71, C1QB, C1R, C8orf33, CA2, CA9, CACNA1D, CALM1, CAMLG, CARD10, CARHSP1, CASP1, CAT, CAVIN3, CBX8, CBY1, CCHCR1, CCL18, CCL22, CCL5, CCNG2, CCNI, CCNO, CD2, CD247, CD300A, CD38, CD3D, CD46, CD52, CD59, CD9, CDC16, CDCA3, CDCA4, CDH2, CDK16, CDK18, CDK19, CDKN2AIP, CENPF, CEP43, CEP55, CFB, CFDP1, CFH, CFHR2, CHMP1B, CHP1, CLCN3, CLSTN2, CNIH3, CNPY3, COA1, COBLL1, COL13A1, COL21A1, COL5A2, COL5A3, COL6A3, COMMD10, COQ7, COQ8A, COQ9, COTL1, COX6A1, CPNE3, CPQ, CRIP1, CRX, CSDC2, CSF1, CSF2RB, CSGALNACT2, CSK, CSN1S1, CSNK2A1, CSPG4, CTDNEP1, CTSD, CUL3, CYBC1, CYCS, CYP39A1, DAG1, DCSTAMP, DCTD, DDA1, DDB2, DDX49, DGLUCY, DHRS7, DHX35, DKK3, DLAT, DLD, DLGAP5, DNAJA2, DNM1L, DNM2, DNMT3B, DOK2, DPYS, DPYSL2, DPYSL3, DTL, DTX3, DVL3, DYRK1B, EDF1, EDNRA, EEF1D, EFHD1, EFNA1, EHD2, EIF2B1, EIF2D, EIF3B, EIF4E, EIF4E2, EIF4EBP1, EIF5, ENTPD1, EOLA1, EOLA2, EPN3, ERGIC2, ERH, ERMP1, ESPL1, ESPN, ESRRA, ETAA1, ETFDH, EXD2, EXPH5, EZH2, F11, FA2H, FAAP100, FABP6, FAM20B, FAM216A, FANCG, FANCI, FARS2, FBL, FBXL14, FBXO2, FBXO42, FDPS, FER, FHL3, FKBP11, FKRP, FLOT1, FMO2, FN1, FOXA2, FOXM1, FTSJ3, FUT4, FZD6, GABARAPL1, GABARAPL2, GADD45A, GAL3ST4, GASK1B, GBP1, GBP2, GDE1, GHITM, GINS2, GJA4, GLTP, GLYR1, GMFG, GMNN, GNAQ, GNAS, GNB5, GNLY, GOLGA4, GORASP1, GOT2, GPD1L, GPI, GPR137, GPR143, GPR65, GRB7, GRK5, GRPEL1, GRSF1, GSDMD, GSE1, GSTO1, GTF2H1, GTF2IRD1, GTF3A, GTSE1, GUSB, GZMB, GZMH, H1-0, HCCS, HDGFL3, HHEX, HIGD1A, HIGD1B, HILPDA, HJURP, HLX, HMGN2, HMGN3, HNRNPK, HOXA4, HPRT1, HSD17B12, HSF1, HSPA4L, HSPA9, ICA1, ICAM2, IDH3A, IDH3G, IER3, IFFO1, IFITM1, IFRD2, IFT25, IGFLR1, IL10RA, IL21R, IL27RA, IL4R, IMPDH2, INPP5J, INTS3, INTS7, IRF7, ISG15, ISG20, ITFG1, ITGA6, ITGBL1, JUP, KARS1, KAT6B, KCNJ8, KCNS3, KIAA0232, KIAA0930, KIAA1614, KIDINS220, KIFBP, KLHL3, KLHL35, KLK1, KLK2, KLK3, KMT5A, KPNB1, LAG3, LAMA4, LAMP3, LAMTOR3, LAT, LCK, LDLRAD4, LGALS2, LIG1, LIMA1, LMAN1, LMTK2, LPCAT1, LPIN1, LRBA, LRP12, LSM12, LST1, LTB, LUM, LY96, LYL1, LYRM2, M6PR, MADD, MAGT1, MAN2B1, MAP1LC3B, MAP2K1, MAP3K4, MAP4K3, MAP4K4, MAST3, MBOAT2, MCAM, MCCC2, MCM5, ME2, MEA1, MEGF9, MERTK, METTL1, MFF, MFSD6, MGAT1, MGAT4B, MICAL1, MICAL2, MINAR1, MKKS, MKLN1, MLF2, MMP9, MOB3B, MOCS2, MPDU1, MRFAP1L1, MRNIP, MRPL34, MRPL35, MRPL42, MRPL57, MTCL1, MTO1, MTX1, MTX2, MYH3, MYRF, NAA35, NAP1L1, NAPA, NASP, NCKAP1L, NCOA1, NCR3, NDC80, NDFIP1, NDRG2, NDUFA10, NDUFB4, NDUFS1, NEB, NECAP2, NEK2, NETO2, NFKBIE, NIF3L1, NINJ2, NIPSNAP2, NKAIN1, NKG7, NLE1, NMB, NME7, NMI, NNT, NOAZFP, NOL3, NPTN, NR1H3, NR3C2, NRXN3, NUDT21, NUDT4, NUDT9, NUP133, NUP43, NUP85, NUP88, NUSAP1, OAT, OBI1, OCRL, OGDH, OGFOD1, OGFRL1, OLFML2A, OPTN, ORAI3, OSBP, OSBPL9, OTUB2, OXCT1, P2RY14, P3H4, PABPN1, PAFAH2, PANK2, PARD6B, PARP12, PARP3, PBX3, PCBP2, PCDH12, PCDH17, PCLAF, PCMTD2, PDHX, PDIA4, PDLIM1, PDP1, PECAM1, PEX2, PFKM, PFN2, PHIP, PHKA1, PHKA2, PHKB, PIAS2, PIGH, PIGO, PIK3C2A, PIK3CA, PIK3CD, PIP4K2C, PLA2G7, PLAC8, PLCB1, PLCB2, PLCXD1, PLIN2, PLLP, PLOD1, PLSCR4, PLXNC1, PML, PMM2, POGK, POLD3, POLR1E, POLR2H, POLR2K, POM121C, PPA2, PPEF2, PPIH, PPM1A, PPM1F, PPM1H, PRC1, PRDM11, PRDX3, PRDX4, PREPL, PRF1, PRKAB1, PRKRA, PROCR, PROSER1, PRPSAP1, PRR16, PRRG2, PRSS8, PSEN1, PSMB1, PSMC3IP, PSMD6, PSRC1, PTGES2, PTGS1, PTPN11, PTPN14, PTPN21, PTPN3, PTPN6, PTPRA, PTPRCAP, PTS, PTTG1, PURA, PUS7, PVALB, RAB11FIP1, RAB1A, RAB28, RAB2A, RAB5B, RAB5C, RAC2, RAD51AP1, RADX, RALGAPB, RALGPS1, RASL12, RBCK1, RBM15, RBM22, RBM47, RCL1, RDH11, RECK, RECQL, REG3A, RETREG3, RFTN1, RGL1, RHBDF1, RHOBTB3, RHOQ, RIC3, RIGI, RNASE4, RNASE6, RNASET2, RNF146, RNF170, RNF186, RNF208, RNF38, ROBO1, RPL19, RPL22, RPL24, RPL27, RPL36, RPLP0, RPP14, RPS10, RPS21, RPS27A, RPS28, RPS6KA5, RPS9, RSL1D1, RTL8A, RTL8C, RTN2, RTN4, RUBCNL, RUNX3, RUVBL2, S100A13, S100A4, SAC3D1, SAP30BP, SASH3, SAYSD1, SC5D, SCAMP5, SCARB2, SCGB2A2, SCNN1A, SCRN1, SDF2L1, SDHC, SDHD, SECTM1, SELENOT, SELPLG, SEMA4C, SENP2, SERHL2, SERPINA1, SERPINB1, SERPINB6, SET, SF3A2, SF3A3, SFT2D2, SFTPD, SGPP1, SH3BGRL, SH3BP4, SH3GLB2, SHC1, SHLD2, SHMT2, SHPK, SIL1, SINHCAF, SKP2, SLAMF8, SLC17A2, SLC17A5, SLC19A2, SLC1A4, SLC25A12, SLC25A3, SLC25A4, SLC25A5, SLC2A3, SLC2A5, SLC35A5, SLC36A1, SLC38A1, SLC39A14, SLC43A3, SLC66A2, SLC7A7, SMARCAL1, SNAP29, SNRPC, SNTA1, SNX19, SORL1, SOS2, SP100, SP110, SPARC, SPRED2, SPTSSA, SQOR, SREBF2, SRP14, SS18, SSR1, ST14, STIL, STIP1, STK38, STX17, STX18, SULF1, SUOX, SYDE1, SYF2, SYN1, SYPL1, TAB2, TACC3, TAF11, TBC1D9, TCF4, TCIRG1, TCP11, TCTA, TEAD4, TENM1, TFCP2, TFCP2L1, TFPI, TGFB1I1, TGFBI, TGM2, THADA, THAP4, THBS2, THTPA, THY1, TIMP1, TJP3, TK1, TLK1, TM4SF5, TM7SF2, TM9SF4, TMBIM6, TMCC1, TMEM115, TMEM120B, TMEM132A, TMEM184C, TMEM230, TMEM258, TMEM33, TMEM50B, TMSB10, TMUB2, TMX2, TNFAIP8, TNFSF10, TNFSF15, TNFSF9, TNIP1, TNRC6B, TOE1, TOR1AIP2, TPM1, TPM2, TRADD, TRAF3IP3, TRAK1, TRAP1, TRAPPC13, TRAPPC8, TRIM2, TRIM68, TRIM9, TRMT1, TRNAU1AP, TRPM4, TRPV2, TSC22D2, TSPO2, TTC27, TTK, TUBA4B, TUBB4A, TUBGCP5, TUSC2, TWF1, TYMS, UBA52, UBE2D3, UBE2G1, UBE2H, UBE2K, UBE2M, UBE2N, UBR4, UEVLD, UGT8, UNC50, UQCR10, UQCRFS1, UROD, USE1, USO1, USP10, USP48, UXS1, VAMP1, VAMP7, VASP, VDAC1, VTI1B, WAC, WDR1, WDR48, WHR1, WWP1, XPO7, YAF2, YARS1, YBX3, YEATS2, YIPF6, YPEL1, YTHDF2, YWHAH, ZAP70, ZDHHC13, ZFAND3, ZFAND5, ZFYVE21, ZHX2, ZKSCAN4, ZMAT3, ZMYND11, ZNF267, ZNF395, ZNF593, ZNF814, ZNF91, ZZZ3

Column: 41419_2025_8225_MOESM5_ESM.xls-GSE15641pRCC_vs_chRCC_filtered-Gene
Genes (445): ABCC10, ABCC3, ABCG1, ABTB2, ACAD8, ACAP1, ACSL1, ACSL3, ACSS3, ACTN1, ADAM8, ADAP2, ADCY7, ADGRF1, ADGRG1, AEBP1, AIF1, ALAS2, AMPD2, AP5M1, APLP1, APOBEC3C, APOL2, APOL3, APOO, APOOL, ARFGEF1, ARFGEF2, ARHGAP22, ARHGAP45, ARHGAP5, ARHGDIB, ARHGEF2, ARMC8, ARPC1B, ATP13A2, ATP6V1C1, AUH, AUP1, AXL, BAG6, BCL11B, BRD8, BTK, BTN3A1, BTN3A2, BTN3A3, C1QTNF1, C1R, CARD10, CCHCR1, CCL5, CCNG2, CCR5, CCR6, CD2, CD247, CD248, CD27, CD38, CD3D, CD3G, CD46, CD52, CD9, CDC14B, CDK19, CFH, CHPF2, CHPT1, CHST5, CIAO1, CLIC3, CNPY3, COA1, COL11A1, COL13A1, COL1A1, COL1A2, COL5A1, COL5A2, COL5A3, COL6A2, COL6A3, COLGALT1, COPZ2, COQ8A, CORO1A, CORO2A, COX10, CRADD, CRLF1, CSK, CSPG4, CST7, CYBA, CYBC1, CYCS, DCTN6, DLAT, DMAC2L, DNM1L, DOK2, DPYD, DYNC1H1, EHBP1L1, EHD2, EIF3B, EIF4E, EIF4EBP1, EMILIN1, EML3, EMP3, EPN3, ERCC5, ERMP1, EXD2, EXOC7, FASTKD2, FBXW12, FCGBP, FES, FKBP11, FLNA, FLNC, FN1, FXYD1, FXYD5, FZD2, GALR3, GAS7, GBP1, GBP2, GK2, GMFG, GMIP, GNB5, GNLY, GPR21, GPR65, GRK6, GRSF1, GSR, GTSE1, GZMA, GZMH, GZMK, H3-3A, HCCS, HCLS1, HDAC7, HDGFL3, HEATR6, HGF, HIGD1A, HIPK3, HK3, HLA-DOB, HLA-DRB4, HLA-E, HLX, HOOK2, HOXB7, HS3ST3A1, HSD17B12, ICAM2, ICAM3, IFI16, IFNA10, IGFLR1, IGSF6, IL10RA, IL21R, IL2RG, IL36G, IL4R, INTS3, INTS7, IRF5, ISG20, ITFG1, ITGA3, ITGA6, ITGAL, ITGB5, ITGBL1, JCAD, JMJD4, KEL, KIAA0930, KPNB1, LAG3, LAMA4, LAMTOR3, LARP4, LAT, LAX1, LCK, LGALS3BP, LIMD2, LMAN1, LRBA, LRP1, LSP1, LST1, LTB, LUM, LY96, LYL1, MADD, MAN2B1, MAP1LC3B, MAP3K11, MAP4K1, MAP4K4, MARCKS, MAST3, MATK, MCCC2, MCM5, MFF, MGAT3, MICAL1, MID2, MILR1, MLLT10, MMP9, MRC2, MRPL13, MRPL42, MRPL49, MSL3, MTX2, MXRA8, MYCBP2, MYRF, MZB1, NAV3, NBL1, NCF1, NCF4, NCKAP1L, NDE1, NDUFA8, NEBL, NEURL1, NKG7, NNT, NPLOC4, NR1H3, NRXN3, NUDT21, OLFML1, OLFML3, ORAI2, OSER1, OXSR1, P2RX5, P2RX7, P3H3, PACC1, PARP12, PAX4, PAX5, PCDHGA10, PDCD1LG2, PDGFRA, PDIA4, PEX2, PEX6, PGF, PHTF1, PIGH, PIGO, PIK3CD, PLA2G3, PLEK, PLEKHM2, PLEKHO1, PLLP, PLTP, PLXNA1, PLXND1, PPM1A, PPP2CB, PRF1, PRG2, PRKCB, PSEN1, PSG3, PSMB10, PTGDS, PTPN11, PTPN21, PTPN6, PTPN7, PTPRCAP, PXMP4, RAB21, RAB28, RAB5A, RAC2, RAD9A, RALGAPB, RASL12, RBBP6, RBBP8, RBM47, RCN3, RCOR1, RFTN1, RHBDF2, RHOG, RNASE3, RNASET2, RTN2, RUNX3, S100A4, SASH3, SC5D, SCRN3, SCYL2, SDC3, SDF2L1, SDHD, SELENOT, SELPLG, SEMA4C, SEMA6D, SENP2, SEPTIN4, SEPTIN9, SETD1A, SGPP1, SH2B2, SHARPIN, SHC1, SIGLEC1, SIL1, SIPA1, SIRPG, SIT1, SKIC2, SLAMF8, SLC12A2, SLC15A3, SLC19A2, SLC1A4, SLC25A12, SLC25A3, SLC25A4, SLC25A5, SLC2A6, SLC43A3, SLC6A2, SMAD3, SMARCAL1, SNAPC3, SNX13, SOS2, SP110, SPCS3, SPN, SPRING1, SPTSSA, SSX1, ST13, STAB1, STARD3, STK10, STK38, STRAP, STX17, SUGP1, SYNPO, SYPL1, TACC3, TAPBP, TAS2R1, TBC1D2B, TBCD, TCF25, TCF4, TCIRG1, TERF1, TFPI, TGFBI, THTPA, THY1, TIMM10B, TIMP1, TJP3, TLK1, TM9SF4, TMCC2, TMED9, TMEM132A, TMEM158, TMEM242, TMEM33, TMEM38B, TMEM41B, TMOD2, TMSB10, TMT1A, TMUB2, TMX4, TNFRSF9, TNFSF10, TOE1, TPM2, TRAF3IP3, TRAM2, TRMT1, TRNAU1AP, TRPV2, TUBGCP4, TWF1, TWSG1, TYMP, UBE2D3, UBE2N, UBE2O, UBE3B, UGP2, UQCRFS1, UROD, VAMP1, VAMP5, VAV1, VTI1B, WNT5B, XDH, YAF2, YIPF6, ZAP70, ZC3HAV1, ZCCHC24, ZCCHC4, ZCWPW1, ZEB2, ZNF484, ZNF814, ZSCAN18, ZW10

Column: 41419_2025_8225_MOESM5_ESM.xls-GSE15641pRCC_vs_ccRCC_filtered-Gene
Genes (114): ABCC4, ABTB2, ACP6, ADM, ADORA3, AKR1C1, ANGPTL4, BARX2, BAZ2B, BICD1, BICRAL, BNIP3, C1orf54, CA9, CCDC25, CDK5RAP3, COXFA4L2, CRADD, CSRP2, DDX52, DIAPH2, DIRAS2, DOP1A, EGLN3, ELOVL4, ERBB2, EXOC7, EXOG, FST, FTH1, GADD45B, GHR, GRAMD1B, GRAMD4, HEMK1, HOXB6, HOXB7, HPCAL1, HSPB8, IGF2BP2, IMPDH2, IQGAP2, KCND1, KCNMA1, KDM1A, KIAA0753, LOX, LPAR1, LYRM4, MACIR, MDN1, MED13, MGAM, MICAL1, MT3, MYO7A, NBR1, NDRG1, NEK4, NHLRC2, NOL11, NRCAM, NT5C2, NUP88, NXPH4, PARP4, PDK3, PELO, PGK1, PHKA2, PLA2G3, PLAG1, PLCD1, PPFIA4, PPP1R3C, PPP3CB, PRKCZ, PRSS23, PSD3, RANGRF, RASGRP1, RASSF2, RNF24, RRP9, SETD2, SIRT7, SLC16A1, SLC2A5, SLC39A14, SLC6A3, SLC6A8, SLC7A1, SMCO4, SPAG4, STC1, STC2, STK38, SYNRG, TLE4, TLR3, TMCC1, TMEM80, TMUB2, TOP2B, TRAPPC6A, TRIB3, UBA5, UTP18, VEGFA, WDR82, ZMYM1, ZNF211, ZNF226, ZNF395
